Source: Rummagene, which extracts columns of genes from supplementary tables. Genes are given as human symbols even where the study used another organism, and not in the table's order.

Genes (107): ACTL6A ACTL6B BPTF BRD2 BRD4 BRDT BRMS1 BRMS1L CFL1 CFL2 CHD3 CHD4 CHD5 CHD6 CHD7 CHD8 CHD9 CTBP1 CTBP2 DSTN EMSY EP400 EWSR1 FUS GATAD1 GATAD2A GATAD2B H3-3B HCFC2 HDAC1 HDAC2 HMGB2 HMGB3 HSPA1B HSPA8 ING1 ING2 INTS1 INTS3 JARID2 KANSL1 KANSL3 KDM5A KDM5B KDM5C KDM5D KMT2C LBR LIN9 LMNA LMNB1 LMNB2 MCRS1 MED1 MED14 MED17 MORF4L1 MORF4L2 NAP1L1 NAP1L4 NSFL1C NUP153 PBRM1 PHF12 PPA1 PPA2 PSMC5 PSMC6 RBBP4 RBBP7 RCC1 RSRC2 SAFB SAFB2 SAP130 SIN3A SIN3B SLTM SMARCA1 SMARCA2 SMARCA4 SMARCA5 SMARCB1 SMARCC1 SMARCC2 SSRP1 SUMO2 SUMO3 SUMO4 TAF4 TAF4B TAF6 TAF9 TAF9B TFAP4 TM7SF2 TOP1MT TPR UBA2 UBXN2B WDR5 WDR5B ZMYM2 ZMYM3 ZMYM4 ZMYND8 ZNF609
Column: 13072_2023_481_MOESM7_ESM.xlsx-Table_S4-Human
Caption: be evolutionarily conserved, we investigated genomic co-occupancy in human cells. We first converted our 8**7**  Additional file 7. Human orthologs of the 87 high confidence KDM5 interactors identified in Drosophila

Paper: PMC9938590
